Paper: PMC12360278
Gene lists read by software from the paper's tables and supplementary files (Rummagene). Names were converted to human gene symbols, whatever the organism studied; row order is not kept.

Column: NIHMS2098428-supplement-Supplementary_Table_1.xlsx-Human_E_vs_NE-Gene_names
Genes (359): AAK1 ABAT ABCF1 ABHD10 ABLIM2 ACADM ACAN ACAT1 ACBD7 ACLY ACO1 ACO2 ACTN2 ACTR1A ACYP2 ADAM10 ADAM22 ADD2 AGT AHCYL2 AIF1L AIFM1 AK4 ANK3 ANXA6 AP2B1 APOC3 APOD AQP1 ARFGAP1 ARHGAP1 ARL8B ASAH1 ASTN1 ATAD1 ATP1B2 ATP6V0D1 ATP6V1C1 BAIAP2 BGN BKGD BPNT1 BROX BSN C1QB C1QBP C2CD4C C2CD5 C3 C4B CA2 CACNA1E CACNA2D1 CALB2 CAMKV CAPN2 CARMIL2 CBX3 CCDC9 CCK CCS CCT3 CCT4 CCT5 CDC42 CDH13 CDV3 CFH CLDN11 CLPB CLU CLVS2 CMAS CNDP1 CNKSR2 CNTN2 CNTNAP1 COASY COL4A1 COMT CORO1A CP CPLX1 CPPED1 CPQ CRABP1 CRYM CTNND2 CYB5R2 DAAM1 DAAM2 DBN1 DCLK1 DCPH1 DCTN6 DDX1 DGKH DIP2C DLG2 DLG3 DLGAP3 DLGAP4 DMTN DNAJC6 DNM1 DNM1L DTX3 DYNC1LI2 DYNLRB1 EFTUD2 EIF4H ERO1A ETFA FARSA FARSB FASN FAU FDPS FGF12 FH FLNC FNBP1 FTL FXYD6 GAA GABRA5 GC GET3 GFAP GLS GLTP GNG2 GPD1L GPRIN1 GRIA4 GRK2 H1-10 HDAC11 HDAC6 HEXB HIP1R HMOX2 HNMT HNRNPA3 HOMER1 HP HPX HSP90B1 HSPA12A HSPA2 HSPA8 HSPA9 HSPD1 HTRA1 HYOU1 IAH1 IDH1 IDH3B IDH3G IGLL5 INA ISCA2 ITIH4 ITPKA ITSN1 JAM2 KCTD16 KIF5B KNG1 LAMTOR5 LARS1 LARS2 LASP1 LETM1 LGALS3BP LGI3 LIN7B LLGL1 LRPPRC LRRC7 MADD MAP1S MAP2 MAP6 MAPK1IP1L MAPRE1 MAPRE3 MAPT MAT2A MAT2B MATR3 MCAM MDH2 MOXD1 MRPL49 MTARC2 MTFR1L MTX1 MYO6 NAP1L1 NBEA NCAM1 NCAM2 NDUFS1 NDUFS3 NDUFV3 NEFH NEFL NEFM NINJ2 NLRP13 NPTX1 NPTXR NRCAM NRN1 NT5DC3 NUDT18 NUDT5 NUMBL OGFR ORM1 ORM2 OSBPL1A OXCT1 PAK3 PBXIP1 PCBP2 PCLO PCYT2 PDHA1 PDHB PDHX PDIA3 PGD PHGDH PIP4K2A PIR PKP4 PLCL1 PLG PLXNB1 PMM1 PMP2 PODXL2 PPIA PPOX PPP1R9B PRKAR1B PRPF8 PRPSAP1 PRRT3 PSMC1 PSMC2 PSMC3 PTPRA PTPRN PUF60 RAB15 RAB3A RAB6B RACK1 RAP1A RAP1B RASAL1 RBM3 RBMXL1 RBP1 RCN2 RELCH RGS7BP RHEX RHOG RNASET2 RPL17 RPL35 RTN1 RTRAF SARS2 SCAMP3 SCARB2 SCG2 SCN3B SCN8A SCP2 SDCBP SEPTIN3 SERPINA1 SERPINA3 SERPIND1 SERPINF1 SERPINF2 SH3GL1 SH3GL2 SH3GL3 SH3GLB2 SHANK3 SLC17A7 SLC30A9 SLC44A2 SLC4A10 SLC6A17 SLC8A1 SNAP25 SNCA SNCB SORT1 SPAG9 SPP1 SRP14 SRSF7 STAMBP STIM1 STK38L STXBP3 SUCLG1 SV2A SYN1 SYN2 SYNCRIP SYNGAP1 SYNPO SYT12 SYT5 TAGLN3 TAMM41 TCP11L1 TECR TF TKT TLN2 TMEM163 TMEM222 TMOD1 TMSB10 TMX4 TNC TNR TOLLIP TRIM2 TTLL12 TUFM TWF1 UBA3 UBXN6 USP11 USP15 USP7 VAMP2 VAT1L VGF VPS35 VPS4A VWF WDFY1 WDR59 WDR7 XRCC6 YWHAB YWHAE

Column: NIHMS2098428-supplement-Supplementary_Table_1.xlsx-Human_E-F_vs_E-M-Gene_names
Genes (111): ACADVL ADD3 AIMP1 ALAD ANK2 ANKFY1 ANXA5 AQP1 ARFGEF1 ARMCX3 ATAD1 ATP6V0D1 BAG3 BROX C1QB CADPS CCT4 CD200 CDH11 CLIC1 CLVS2 COPS7A CORO1B COTL1 CYB5B DHX30 DIABLO DIRAS2 DMWD DPP7 EDF1 EGFR ENO2 EPM2AIP1 ERO1A EZR F3 FAT3 FH GDPD1 GFAP GSK3B GSTM1 HABP4 HDGFL3 HIBADH HIBCH HNRNPC HNRNPH1 HNRNPL ITIH1 LARP1 LARS1 LARS2 LNPK LY6H MACROD1 MAP2K4 MAST3 MCRIP1 MON2 MSN MT-CYB NADK2 NCDN NCKAP1 NDRG2 NDUFB5 NRXN1 NT5C2 NUDT16 OGT OSTF1 PACS1 PDHA1 PFKFB2 PFN2 PGM2 PHPT1 PKM PLEC PPID PSIP1 PSMA6 PSMD10 RASA1 RPS6 RRBP1 S100B SDCBP SIK3 SLC30A9 SMAP1 SNRPA1 SNTB2 STIM1 SYT11 SYT7 TBCC TCEAL5 THNSL1 TNR TRIM28 UQCRC1 VARS1 VDAC3 VIM VPS26B VPS51 WBP2 WIPI2
